Paper: PMC8995453
Source: Rummagene, which extracts columns of genes from supplementary tables. Genes are given as human symbols even where the study used another organism, and not in the table's order.

Column: JCMM-26-2218-s001.doc-0-Gene_Symbol
Caption: expression profiles in HCC tissue, we re‐analysed the datasets from the GEO database (Figure **S1**)  Supplementary Material  Click here for additional data file
Genes (11): UBAP2, RHOT1, LGR4, CDIP1, IGSF1, NUP107, CSPP1, SGSM2, CUEDC1, CSNK1G1, MYC

Column: JCMM-26-2218-s002.doc-0-Host_gene_Symbol
Caption: Supplementary Material  Click here for additional data file
Genes (10): TTLL5, MFN2, IL4R, CSPP1, NUP107, CSNK1G1, RHOT1, RSL1D1, ZFR, UBAP2

Column: JCMM-26-2218-s002.doc-2-Gene_Symbol
Caption: Supplementary Material  Click here for additional data file
Genes (5): CDIP1, LGR4, CUEDC1, SGSM2, IGSF1
